Paper: PMC10314949
Source: Rummagene, which extracts columns of genes from supplementary tables. Genes are given as human symbols even where the study used another organism, and not in the table's order.

Column: 41514_2023_111_MOESM1_ESM.pdf-0-Marker
Caption: conditions and on the RPM. Next, iDCs were characterized through surface marker expression, namely, CD**1**  Supplementary Information
Genes (6): CCR7 CD209 CD69 CD80 CD86 MRC1
